Paper: PMC3602449
Source: Rummagene, which extracts columns of genes from supplementary tables. Genes are given as human symbols even where the study used another organism, and not in the table's order.

Column: pone.0059035.s001.docx-2-Nearest_Gene
Caption: Figure S1 in **File S1**  Supplementary tables (Table S1–S5, S7–S10) and figures (Figure S1–S3). (DOCX)  Click here for additional data file
Genes (7): CDH5, PPARGC1B, RGS7, LMAN1, APEH, RNF5, GPR55
